Paper: PMC12056989
Gene lists read by software from the paper's tables and supplementary files (Rummagene). Names were converted to human gene symbols, whatever the organism studied; row order is not kept.

Column: 12938_2025_Article_1388.nxml-Table_2-Unnamed_0
Genes (6): ACD ATM DCLK3 FLVCR2 LTA STS
